Source: Rummagene, which extracts columns of genes from supplementary tables. Genes are given as human symbols even where the study used another organism, and not in the table's order.

Genes (1937): NKX3-2, FKTN, RASGRF1, PCSK7, CCL27, INHBA, SCEL, DUSP4, NAV2, KLRB1, IRX2, TMEM192, LMF1, GPATCH2, FGF1, SLC37A1, FAM90A10, PITHD1, DHX9, GCG, UCP3, NMI, DTNBP1, BCL11B, KIF2C, UBTF, RNF111, CBX1, TFCP2L1, PTPRR, PPIC, RND3, WNT11, PCDHGB6, PRDX3, ABHD3, ZFTA, USP6NL, SCN3A, BTG3, RELA, TBC1D9B, CLEC4A, BBS5, HOXA2, ZNF649, SSRP1, ARHGAP17, SLC4A11, ANKRD42, SNRNP40, PKD2, REV1, SLC26A3, HPS5, HEMGN, RECK, AMOTL1, RGMA, NTN1, DSP, MUL1, NUCB2, SLC15A3, RAB11FIP2, HSPA12B, TOX2, TUBB2B, SYN3, RHOBTB3, SLC6A2, MPV17L2, RGMB, SCP2, CYREN, TTC17, TRAPPC10, PCDHGA3, LIPJ, ACVR1, UNC5D, TEAD4, ACOT6, STMN4, PTPRF, SLC2A14, CRYZ, RNF112, FBP2, GUCY1A1, OSTN, QTMAN, SLC34A2, GMEB2, CDK8, FMO2, SLC39A7, DGKI, IRAK2, CYYR1, BPNT1, ASCL4, UBXN4, NSL1, LARP4, KRTAP20-1, ACVRL1, GRIN3A, UNC93B1, PDZD8, GRID2, MTRF1, DENND5A, STIM2, PEAK1, NFATC3, UNC5C, PDE5A, TRIM17, KLHDC4, KDM4C, CBS, SLC9B2, ESS2, SMPD1, GCNT2, VPS37C, KLHL23, HERC6, CHST15, GRIK3, NRDC, CCDC158, AQP8, JAG1, SPMAP2, ALPL, KLHL1, CUBN, HTRA1, UVRAG, LONP2, CAMK1D, ENTPD4, GPHA2, FREM2, HYPK, RPL32, GPLD1, INTS9, ARHGAP22, UNKL, LHCGR, EFCAB12, PRMT3, PIGQ, TMC7, EPB41L3, VPS4A, PRR15, VPS8, CNTNAP5, SLC10A7, CERK, HOXD9, CCDC34, CALY, PDCD11, VWA3B, TKT, TRIM16, FMNL2, SRGAP3, COL23A1, TRIM7, KDM8, NWD1, GBE1, SEC61B, FAM90A9, HOXA3, TMCO4, GEN1, EML6, DNAH2, RING1, PRRC2C, HOXD8, PIK3C2B, NEIL3, CYB5R2, BCAS1, MYOM3, FUS, ZMAT2, DNAH9, DEFB107A, DNLZ, COLEC12, NR3C1, GRAP, AP2A2, BIRC6, KIRREL1, NALF1, PPP2R2D, TLCD1, SLC24A2, PEX14, DEFB107B, XYLT1, ECE1, DNALI1, CACNA1E, PRKCA, ANAPC4, CSNK2A2, MARCHF4, FOXJ3, NUMBL, COL18A1, UQCRC1, MYOD1, LRP1B, ZBTB37, ACOT13, URAD, LPIN2, OBSCN, ABCC9, NIPSNAP1, PIK3R2, KIF11, TFRC, ESD, ASNSD1, ZNF366, ANKRD10, ADAMTS19, EVX2, FLT1, VPS13D, PDE9A, ITGB2, CALCB, SLIT2, HELQ, ATP13A2, MLLT10, CA6, OXT, SDCCAG8, GMPR, TMEM170B, FARP1, NMT2, MSMP, FRMD8, NELL1, TRIM2, SLC38A8, UBE2G1, TCERG1L, CCDC33, ATP1A2, IGFBP6, ADAMTS17, OXA1L, SASS6, HMGXB3, SH3RF1, MYF5, LARS2, MAP1S, ARFGAP1, EPHB3, RPGRIP1L, LAMC1, NUP160, ABI2, FOXF1, LTN1, ZFP64, KLHL2, MAD1L1, GDF10, KHDRBS3, OR52N5, ZDHHC2, COPS4, CRYAA, EIF2A, SLC37A2, GRHPR, PCDHGB3, TRAFD1, MED15, DPT, MATR3, MYO16, PRKCE, PTK6, LRP6, PAK5, FNDC11, SLC36A2, EEA1, ANKRD30B, ANO8, PRDM8, MGAT5, ECHDC3, ITIH5, PBX4, ASH2L, AVP, P4HA3, RASA1, FAT1, PLSCR1, GOLT1B, SERPINB6, UBASH3A, ADGRA2, NUF2, NICOL1, ATG9A, TDRD9, TMEM130, SPMIP6, ABTB2, GLB1L, UMOD, PCDHGB5, SLC19A1, SLX4IP, PIGR, GPR83, GJA3, SPG11, RIOK1, ADAMTS5, FTH1, KALRN, CFDP1, CFAP298, DOCK6, ADAMTS20, EOGT, SRFBP1, SP7, LONP1, IFNAR1, SACM1L, ITGA4, ARLN, LRP5, GAPDH, HIPK2, C6orf52, ADGRA1, ATP2B2, MEIOB, GFRA2, CC2D1A, TNKS, BTN1A1, GATA5, ARRB1, CYP2E1, USP13, CNTLN, GNL2, FREM1, GBA2, SP9, PSMD13, DIP2A, AAGAB, ST3GAL3, LRRC57, PDE8B, ABCB9, METTL14, CYP4X1, HSPA4L, LRRC15, MANEAL, JAZF1, ATP8A2, GPR37L1, C1orf141, ARHGEF39, ADARB1, ADAMTS15, ASXL2, MAP7D1, SLC5A11, YIPF1, RBM11, OR7C1, NOLC1, BTNL9, IGSF9B, CLU, FLAD1, BMPR1B, CACNA2D1, DRAXIN, SLC11A2, MON1B, LYPD5, XRRA1, BANK1, TENT2, OSBPL10, PPID, PIK3IP1, SHCBP1, HOXD3, CDS1, COG7, CBX4, SNX10, DCAF15, ZNF471, SRMS, GPD2, CELF2, TRAM2, SIX2, ZIC2, CDK5RAP2, SP5, ADAMTS18, PRR35, BTN2A1, THSD7B, TJP3, RBM17, RRH, CYP4F22, UGCG, LRIG2, RIPK4, SNIP1, POLR1H, CHCHD6, HARS1, ZAN, STMN3, CAPZB, VWA5B1, ARHGEF10L, NFASC, LPIN1, IRF2, EIF4B, DBNDD2, PDLIM4, LBR, MPDZ, DHRS7, JARID2, FGGY, PRSS3, RHBDL2, ARHGEF10, CDKAL1, SPTA1, KIRREL3, DEUP1, SHC1, RNF212, ELAVL3, PRAG1, EDEM1, WDR25, KLF5, SAMSN1, CTCF, ASH1L, HDAC1, CLYBL, EHD1, TTLL7, FOXD2, TTN, CFAP299, CFC1, DCDC2, RIPOR2, STK39, CSNK1E, NOS1AP, ADAD2, GPR156, RGL1, SCYL2, KLRC1, PIAS4, PLAAT4, RIMS1, EVI5L, BAZ2B, TNPO1, NOP2, B4GALT7, ARB2A, ARMH3, ILK, PID1, EXOC6B, ESRRG, CSTF3, SOX6, KCTD3, TMEM132A, ATF2, DOCK5, DOP1B, SLCO3A1, DLK1, ECHS1, ZIC5, SHOC1, RILPL1, PNPLA6, NETO2, TMEM39B, TNC, TRIO, DENND1B, FREM3, EGF, FMN2, UMODL1, C12orf43, WASF2, PRPF38B, PIMREG, SWT1, CCSER2, ABCG8, LY86, APBB2, CAPN8, ZDHHC21, PODXL, TCF7, EZH2, CEP89, RIMS3, ADAM10, SLC46A2, NHLRC4, DTHD1, CSGALNACT1, SOX8, RUSC1, BRD2, ABHD4, CDH23, EPHB6, TMEM232, MCPH1, DPP6, MAPT, KMT2A, CALCRL, TUBGCP3, NIPAL3, GPSM1, PRDM15, SSBP2, SPDEF, CDHR3, SLC7A1, CDC25A, LMNA, SPATA17, PACSIN1, PHF14, PPP2R5B, ARNT2, ALDH5A1, ZNF215, SYNJ1, HOMER1, GRK3, CASZ1, CCDC149, TXNRD3, MNX1, SERP2, SNX8, ZBTB7B, ASTN2, DLGAP3, MCM3, UBE2Q1, TMED7-TICAM2, R3HDM1, IL1R2, POLR1G, UCHL5, TRIM41, OVCH2, PTGS2, EPHA8, ATXN7L2, CALR, KCNH8, GALE, ATP7B, PPP1R11, RTTN, ZNF286A, FAM90A8, RAPGEF3, FAM178B, SEMA6B, SAP30BP, SF3A2, TPP1, ZNF219, TPTE2, NEUROG1, TRPM8, TBC1D19, RNF34, ANKIB1, ITGA5, FER1L5, RAD52, RPP40, IFT52, FABP2, NCKAP5, PPP2R5A, RACK1, LPGAT1, PPFIBP1, SLC25A35, CCDC141, C5, JADE2, TRPC3, ZNF280D, PTPRQ, CACTIN, MFAP1, FAM20C, HSF2BP, B4GALNT1, MME, DPP10, ELAC2, WWOX, STAR, USH2A, UGGT1, ZNF521, ULK4, GREB1, SLC6A20, TCF25, IRF5, CCDC178, FBXO7, SCARB2, SALL2, KATNIP, GFPT1, SPEF1, R3HCC1, PCDHGA7, MLLT1, CCDC57, VIL1, BIVM-ERCC5, ITGBL1, HS3ST3B1, CCDC91, EBF4, AEN, DIP2C, MFAP5, DAW1, SIAH3, TTC3, KCNN3, CHAF1B, HPSE, ZBTB46, SPMIP8, ELAVL4, ZNF143, LCK, ANKZF1, SEMA4B, PHACTR1, ATXN7L3, MCUR1, PJA2, MEIS2, GPALPP1, FGF14, WNK1, CUL3, ITIH2, RSPH1, FGF9, PALM3, TAMM41, PSD2, ZNF175, FAM13B, NPNT, RRP8, CDK14, UHRF2, LCT, INS-IGF2, CAMK2A, RPL36, WSB1, TTC9, PCDHGA2, PLCB4, AMMECR1L, GRM5, BTBD1, DENND6A, SLC6A11, MAML2, ENGASE, SEMA4A, FSTL4, RBM19, COL6A1, FAM174A, PIP5K1C, PACSIN3, ASS1, PRKDC, SMIM20, IL33, RGS12, FGFR4, LIME1, TTC21A, KCNC1, COL20A1, DYRK1A, SLC7A11, FBN1, TTC27, ARHGEF17, RTBDN, RIPOR1, TRMU, ZNF438, IRGQ, HUNK, RBPJ, ABHD6, SEC14L2, IGDCC3, ZNF488, DIO2, ERBB4, WSCD1, TRAPPC3, ZFP57, PCDHGB4, QSOX1, FAM81A, CYP27C1, FHIP1B, PPFIBP2, SNAP25, LMX1A, FGA, ILF3, PARP3, LIMD1, COL25A1, CLMN, GALC, PIP4K2A, ITGA11, PALM2AKAP2, PLXNA4, RSU1, NEK8, PPA2, SPC24, BRMS1L, TAGLN, ERCC5, STIM1, CD72, INPPL1, FIBIN, ADAMTS2, ALDH7A1, TAGLN2, GRM4, HMGN1, MARCHF2, PDGFRL, NBEA, HECW1, MYO15A, RRP1B, ATP2B1, HSD11B1L, TAF12, SYCE1L, HEG1, FOXP1, NFKB1, UBE2L6, NVL, NAA25, TDP2, ACOX2, CCL25, BCL2L14, MRPL39, C16orf78, ACTL8, NRG1, SMCHD1, MRE11, L3MBTL3, ANO2, PCDHGB2, PRDM5, ATXN1, PKNOX1, ZGPAT, APLP2, ARHGEF3, ITPR2, MAST2, SERPINB1, SLC12A9, NUP88, GTPBP3, USP5, ERG, GRAMD1B, CCDC88A, TNNI1, EIF5B, UAP1, CDO1, SEL1L3, RANGRF, SLC25A30, GPC6, ANO7, SCTR, BCL7B, BEST1, PITPNC1, DGAT2, CLCN7, CCDC171, FDX2, ZNF616, IGSF22, KCNQ2, CXADR, STIL, APPBP2, SLC25A12, DNAJC25, CCNY, TBC1D21, MESD, ENOX1, EPC1, SH2D1B, AGFG2, PCDHGC3, PLXNC1, ABCA1, CARD9, TMOD1, SLC2A13, PIGM, SLC43A1, GNAL, HEMK1, DDX27, ST20-MTHFS, HIPK3, DUSP22, GTF2F2, ZFHX4, LRRC27, PDCD6, FHDC1, GRIK4, AMPH, PPM1L, LRCH1, EPB41L4A, PTPRE, IFNAR2, GSTT1, NARS2, ACOX3, CREB3, SEMA4F, ADISSP, NCAPD2, MAPK9, HMX1, CSNK2A1, RELT, CDCA3, MACIR, TGFB3, MATN1, GRIN2B, ALG5, VIRMA, HDAC4, QDPR, ANKS6, MITD1, SBF2, LUZP2, FBLN2, DLGAP2, DZANK1, TASOR2, SHC2, SPOCK1, CACNA1S, SELENBP1, GABRB3, ZNF577, PIGO, SLC22A23, ZSCAN12, IL10RB, EPO, SEC22B, COL15A1, VPS41, SLC67A2, GHRL, TMEM131, LEKR1, GMPS, COMP, OTP, PGGT1B, TMEM184B, RNF216, CDYL2, DNAH7, OAZ1, TTC21B, NDE1, ACAP2, MTMR10, SEMA4C, HELZ2, PLD5, RTN3, DSCAM, RBBP8NL, ENOSF1, NOD1, AUNIP, PMS2, FAM90A19, IGSF9, CCDC102A, MX2, SLC23A2, ARHGEF26, LIPM, NEDD4, FBXL19, RNASEH2A, NKD1, NDUFA9, SCUBE2, DNAJB6, SETD5, REXO1, MCTP1, FAM185A, ITPRID2, PPP1R12B, KIAA1217, WBP1L, SLC25A33, PACS1, LIFR, FANK1, DSC2, RFX2, UBXN8, PCDHGA5, ME3, N4BP3, SLC38A7, GDI2, NOTCH3, DNM1L, PCCA, AMBP, AGPAT3, GAS7, MROH7, FNDC3A, MYCBP2, INIP, AKAP8L, PIKFYVE, PRKD2, PRSS1, ALG10, WDR45B, CARD11, PAX3, RNF103-CHMP3, PER3, TEX26, CAPN3, SMARCAL1, ATM, AGA, TNS2, GAB4, WDR4, TPX2, BAD, PPRC1, DGLUCY, JPH3, CMYA5, NQO2, CBR1, MRM2, SLX9, ABTB3, TPPP, WWC2, OSBP, PSTPIP1, POU6F2, PLPP4, FOCAD, PTPRT, SLC26A4, FAP, PRP4K, GET1, PPP1R14B, TACC1, MEPE, MLLT3, MRPL1, C2CD3, PCDHGA1, ALPK1, ANGPT2, ZDHHC17, SPTLC3, KCTD17, HAGH, OSBPL9, BMPR2, HLX, SLC13A4, LGR4, SGSM1, SIT1, RSRC1, HAND2, GATA2, JMY, MTMR9, ATP5MJ, PAPSS2, NFIA, CNTN5, KIAA1549, CWF19L2, ECI2, IL11RA, C1QTNF1, GLYCTK, DRC11, HSPG2, MIA3, DPP9, OSBPL1A, HOMER2, CHD2, DNAH8, CSTB, FAM90A14, LOXHD1, EPAS1, ERI3, PCDHGC4, SLAMF9, ASPH, IL27RA, TNFSF11, SUSD4, ZNF836, DCTN1, CLEC6A, NFYC, VANGL2, MCTP2, WDR19, PLVAP, GSAP, SMC3, ANK1, SOAT2, PLEKHH2, MBNL1, SFMBT2, MEX3D, RXFP1, CADM3, DZIP1L, SH3BGR, POLN, DNAJC25-GNG10, AGTRAP, CD34, VAPA, SLC43A3, FBXL17, PTPRN2, P4HA2, PPARGC1A, BARD1, PFAS, BIRC2, ACP3, PSME4, SH2D2A, ITGAE, LAMA3, OSBPL6, KCNIP4, ZNF518B, SPRYD3, EVC2, CD5, TMEM86A, GABBR1, NCAPD3, PDCD4, TMED7, CTNNA1, COL26A1, NBAS, CTNND2, ATG2A, FASTKD3, MFHAS1, KIFAP3, BZW1, ATG10, AASDHPPT, NDUFV3, LCA5L, FBN2, HMGCL, SLC5A7, NDUFB2, SLC5A10, LAMA4, WWTR1, PAM, CXXC1, HNF1A, CDKN2B, SLC10A1, ALX1, FSHR, FRMD4B, ATP8B3, ABCG1, PITRM1, PRKACB, KIFC3, PRDM14, BUB1B, PLEKHM1, CCDC170, DHX36, PSMG4, TENM4, KLF12, ZNRD2, PAPPA2, DIAPH1, MFGE8, SLC16A6, FAM227B, ABCC12, DNTTIP1, DNER, ELOA, VIPR2, COL4A3, KAT5, PGD, RTF1, RBM5, ARHGAP27, ARHGAP20, WNT5A, ABCG5, RAB3IL1, POTEH, ELMO2, CNTRL, LYST, ZMYND12, GNS, KANK2, ABCA13, ETFA, NR2F2, TNPO3, CYB561D1, CILK1, AMH, FCAMR, ASB14, PAX8, SLC3A2, HPX, SLC37A3, AMDHD1, ACSL6, CCDC125, PTPN7, AKNA, PRDX2, ITSN1, PRR5L, HARS2, MFSD1, RYBP, LONRF1, CASP9, PLIN5, DFFB, UBR3, CAPS, INPP4B, NUFIP1, ANO9, DENND11, ARHGAP15, BSPRY, MYOM1, CFC1B, CCL13, PWP2, ZNF710, KRT7, EBF2, CAPS2, KCTD1, C2CD2, KISS1, DDO, FHAD1, SH3BP5, ZNF142, MGLL, ZNF597, SIPA1L1, WDR83OS, SIM2, WNT3A, BTBD9, GALT, TRIP6, DIP2B, GPSM2, RNF39, CRTC1, LANCL1, TRHDE, FSTL5, LEPROT, ZFYVE9, ARHGAP25, ZNF618, CLEC2L, LRRIQ1, LYPLA2, EN2, ANGPTL4, PPP1R13L, LOXL2, SRPRB, AKAP13, SOX5, TMF1, MAX, ZC3H4, RNASE10, LAMTOR1, SEC61A1, SLC9C2, RAD23A, LDLR, INPP5D, LTA4H, ADGRA3, FAM90A18, SLC25A20, GOLT1A, SFXN4, CFAP45, SEMA5A, MICAL2, EXOSC10, ANKRD63, NSMCE1, SHH, TESPA1, RNF126, RXRB, ALG10B, NANS, OAS3, BTN3A3, CTPS1, SPOCK3, TNFSF4, FOLR1, ARHGEF12, DLG2, SMIM14, TAPT1, ARHGAP10, WDR83, TLX1, KIF21A, RNPS1, SEC23IP, ADAMTS7, USP50, MAP1B, GALNT17, NUDT1, BTN3A1, PCDHGA8, PTDSS2, CSMD1, SPATA16, FBN3, ZNF804A, CENPU, PEX10, POTEB, YBX1, ZNF827, LARGE1, EBNA1BP2, HOXC13, FAT3, INTU, UNC79, PACC1, SNAP29, VWA8, SH3GL2, E2F8, BLTP3B, C18orf54, SLC12A2, DUS3L, MAN2A1, HDGFL2, POU2AF2, CENPP, ZKSCAN2, EFNA5, ZNF496, UNC50, ENTREP2, CMSS1, ITGA9, MIPEP, TLN1, HAUS2, PLCB3, CHAT, PML, HSD17B12, CYTIP, SIRT5, ESYT2, U2AF1, AK5, FKBP2, MTHFS, LHX4, ELF3, VEGFB, TTLL9, SNRPG, DHX15, RGSL1, KNOP1, PSKH2, HLCS, SWAP70, ACSL3, ANKRD44, FAN1, IQSEC1, DDX60L, LGI2, SPG21, GRPEL1, PRKG2, DCN, SORL1, NCAPG, PIGL, PCDHGC5, NYAP2, CCDC25, PGR, HTRA4, PTH2R, BIN2, RBFOX2, KIAA1671, AHSG, AFAP1, CKS1B, JHY, SIX4, ASPNAT, CAPN15, SLC31A2, DCAF10, RAB11B, LETM2, KIF13A, NWD2, FGD6, NAA16, SETD4, KAZN, RAB11FIP3, POLRMT, TRPV6, PTPRG, TPMT, MOG, ZNF184, PRKAR2A, KLHL3, PIBF1, PTPN3, NDUFA11, CMBL, MSH2, ASAH2, UPF2, IL18BP, SRPK2, CCDC90B, TP53BP2, TSTD2, CD276, SLC8A1, FLYWCH2, CATIP, SNURF, SPIDR, HNRNPLL, TLK2, INSC, RAB3A, STARD6, CLCN6, TTC5, NXPE3, RTEL1, SLCO1A2, ZNF462, OPTC, RER1, BICC1, FER, EXT2, KIAA0753, FHOD3, ERI1, PXK, MYH13, TMCO1, HOXD4, INSR, AP3D1, CPNE3, RFX4, MRPL48, ZSCAN23, ADGRG5, SLC9A4, CISH, TBC1D5, FYB2, SPIRE1, TAF10, PHYHD1, COL5A3, ZNF311, GATD3, TRIM11, DMXL2, GPBP1L1, SIGLEC1, KRT74, BCAS3, RNF149, NAPB, ADAMTSL1, RPL23A, ERCC1, ETFDH, DSTYK, TSC22D1, ERICH6B, WIZ, FAIM2, RPA2, TEAD1, HNRNPA0, CA5A, RASAL2, FAM171A1, CEP63, CACNG3, CHD1L, TBXAS1, ADAM33, SEZ6L, IFFO1, SART1, RUVBL1, BACE1, PHOSPHO2-KLHL23, PRPF6, ATIC, MXD1, BHLHE40, FAM194C, UTP20, ADAMTS16, RGP1, IAH1, HTR5A, PITX2, SERGEF, CPPED1, MYO10, TMEM253, PCBP3, CAGE1, ARMC10, ARFGAP2, C11orf24, ZNF385D, RALBP1, HHAT, DHX35, MADCAM1, SMG7, TMPRSS6, FNBP4, NSUN7, RERE, MARCO, GUCY1B1, PTPRD, ZBTB10, PBRM1, SEC24B, CCDC154, RPF1, ID1, ELOA2, CASP2, NRXN2, RIGI, GATB, KRT82, ILDR2, LAMP3, SLC11A1, EXOSC8, LRTOMT, KNDC1, PRSS2, EGFR, MTTP, SEMA3E, PCDHGB7, EDIL3, SLC17A8, COL7A1, SCAP, ARFRP1, PTGR1, UBXN7, CUL1, DEPDC7, PCDH10, CFAP57, RRP9, ETS1, RGS3, BLTP1, TMEM236, TXN, SNED1, NNMT, CERS4, AGPAT5, GNB3, PLEKHA7, DNAJC4, ANKRD55, FAM76B, NR3C2, FLT3, JSRP1, CAMTA1, CD6, FTCD, MTSS2, CFAP61, KDM2A, BAZ1B, SUMF1, CEBPD, SERPINB9, ADARB2, CWC27, APBA2, GRK2, SOAT1, FGF22, MIMS1, MGAT4A, SLC24A3, PPFIA1, PELP1, BORA, UTP25, HTRA3, EEFSEC, TRAK1, ITFG1, TPCN1, SCUBE1, GTF2IRD1, CATSPERD, PARD3B, TBC1D8, RLN3, P2RX3, REXO2, TPH1, KCNMA1, SLC25A24, CLIC6, GAS2L3, GMIP, VAC14, CKAP4, SYNC, SSBP3, PMP22, PCNT, CACNB4, EED, PCDHGA10, HOXC12, PTPRM, GPX5, NMNAT2, COG3, SKOR1, ORM1, SLC2A1, BBOX1, MYO1E, POLR3B, ADTRP, EPB41L5, CADPS, FAM13C, ABR, ADCY7, SRGAP2, TMTC1, POU1F1, PFKP, CYP1A1, ULK1, PCDHGB1, DCAF6, SPO11, CDON, SHCBP1L, MEF2C, DACH1, MYOM2, DOCK3, GADD45GIP1, CEP164, NAGPA, CYP4B1, DLEU7, ABCC6, DIXDC1, CCDC86, ERCC3, LGMN, CFAP144, ITM2B, SLC2A3, RORB, TMTC3, ZNF528, PRTG, RAVER1, CFAP20DC, PAMR1, TEX36, CTDSP1, RAB17, SLC7A7, CPSF3, KIF18A, SEC16B, PLEKHA6, CELF5, DRG2, CIMAP1D, TPI1, PLCD4, NCOA3, DDX60, JAM3, ZNF619, AVEN, IRF8, PRDM2, RGS21, APC, CREBBP, AMHR2, FHL3, GSTCD, TNFAIP6, OSBPL5, SHISA5, GAD1, FHIT, NOD2, IFI30, PCDH17, FGD5, FRAS1, ACCS, LOXL1, COL27A1, MYO7B, NPAT, WDFY1, ACHE, CLIP2, AHNAK, SDC2, ADAMTS10, RANBP3, PCDH9, SMAD3, TRIM33, RDH8, BTN2A2, SPAG17, ARHGEF38, APBB1, FBXW10B, ERC2, RNPEP, RAB5A, GABBR2, CCDC107, FIS1, IGF2, CIMAP1C, DOCK2, NUMA1, MCM6, CNST, CHRNA4, MACROH2A1, NRP2, SHANK2, CDC42BPG, SLCO6A1, RNF121, HELT, SYNE2, VPS33B, ABAT, ZNF530, MACF1, STK10, IL1R1, CNIH4, NPAS3, CNTNAP2, TRMT10A, MREG, IQCK, CNTFR, NSD1, MSANTD2, SLC2A4RG, ATP10A, FANCG, LRRFIP1, STT3B, MTARC1, LARP4B, TMCO6, NAPEPLD, CLEC1A, TNFSF8, ANKRD36B, CCNB1IP1, METAP1, SVIL, SACK1G, PPCS, SMAP2, STK24, ZFHX3, BLMH, GFRA4, SNCAIP, MTAP, ANK2, SLC2A9, KMT2C, LYPD4, TRAPPC11, PCSK5, TATDN3, DUOX1, GPRC5B, GALNT13, ACSS3, HADHB, SNX30, SPATA12, MTRR, C11orf65, NALCN, ARHGAP35, NCAPG2, ZNF385A, MYO1B, CDK7, HSD17B8, VASH2, PRR22, CLEC4C, AIPL1, SAMD4A, PCDHGA11, EVC, PCDHGA9, INO80, ALPK2, NCOR1, RBFOX3, NLRC5, KIZ, CCDC6, COPZ1, RGS10, AKAP6, PITPNM3, SERPING1, FAM124A, PIGT, CAMK2D, TMPRSS4, MAP3K4, FRMD3, DNAJC15, SRRT, BMP2K, SCARF2, ARHGEF28, SLC17A6, ST6GAL2, MAN2B1, FAM184B, FBXW10, KLHL41
Column: pgen.1005277.s001.xls-Table_S1F-aCGH-Del-Unnamed_1

Genes (795): CFAP58, SULT1B1, NSMCE1, LNX1, STIM1, PACS2, GFRA2, FNDC11, MIF4GD, ELAVL4, NUMBL, ARHGAP18, FRMD3, GAD1, ATP8B3, ATAD2, SHC2, NFIA, GPRC5B, CNGA1, FER1L6, UHRF2, HARS2, PWP2, STK31, DOCK3, SCUBE1, DYNC1I1, UMODL1, KIT, TTC3, ZIC2, PDZD8, ATP6V1C1, ITPR2, MCM6, SLC11A1, PNPLA6, ZBTB46, KCNQ2, APBB2, SLC1A2, PIP5K1C, CYB561D1, ASXL2, RNF121, PEX5, SMCHD1, LIMD1, CHEK2, TRIO, NOD1, B4GALT5, TAF2, ESS2, DAAM1, MAL2, CREBBP, FOXF1, AP3D1, SRPK2, ASH2L, ANO2, SHCBP1L, STK3, PYCR3, TTLL7, ANKRD46, RANBP3, COL28A1, EGF, GRAP, CSN2, GRK2, NUCB2, TIGD5, CSMD3, TMPRSS11D, MTHFS, NDRG1, OSBPL10, NLRC5, DTNBP1, CIMAP1D, SLURP1, ADCY8, DTHD1, CACNA1E, AZIN1, FBN3, SIM2, USP46, PUF60, CSMD1, FANK1, FBXO32, RGL1, AMBN, NPAS3, LPGAT1, RBFOX3, POLR2I, CD44, DENND3, SERGEF, NFXL1, GABRB1, PDE11A, ZNF597, SMAP2, KCNIP4, IREB2, TRMU, RAPGEF5, WFS1, CADPS2, ADGRA2, SEMA4A, CTNNA1, SAMSN1, FBLN2, TATDN1, RASL11B, COL7A1, ME3, TRIB1, DNER, ZCCHC14, ATXN7L3, RASSF6, SYN3, SAP30BP, OSBPL6, MTHFD2L, ASB14, LONP1, DCAF10, FTH1, SPAG1, SOAT1, AVP, PLCB3, UQCRC1, ETV1, DCK, SNX31, NIPAL1, NFYC, EVC, UNC93A, UBR5, PON1, AFP, NMU, CKS1B, KRT82, C8orf33, PPP2R2D, DOCK5, TRIM2, ARHGEF26, SLC5A10, OSBP, ADGRL3, HMGN1, APBB1, TGM3, STK24, DAPL1, CYP4B1, LIPA, FREM3, ITGB2, UBE2Q2, SYNJ1, COL6A1, XRN2, IGSF22, GLI4, SEC61B, STMN3, MYOD1, FGFR4, EML6, RERE, CEP135, IRX2, BZW1, BAD, RDM1, MCPH1, BAZ1B, ALPL, CTHRC1, PPARGC1A, NCAPG2, TBC1D31, RIDA, MTSS1, OCIAD2, TTC27, CLEC2L, CCDC125, ADAMTS16, ZNF365, DIP2A, TSNARE1, SPATA18, TMEM71, COPS4, GMPR, CSTB, NAPRT, E2F3, KLF5, ADARB1, TNFRSF11B, TMEM207, IRF8, PDE9A, HOXD3, CLEC6A, DDX60L, GREB1, AOAH, FAT1, UCP3, UGT2A1, ATP7B, SEZ6L, ZC3H3, MAP1LC3B, SLA, ADAMTS17, TMEM165, PHYHD1, SLC5A7, CFAP69, VPS41, PTPN13, EIF3E, UMOD, MFHAS1, LRRC66, RYBP, NFATC3, FOLR1, COL27A1, PJA2, TULP4, ADAMTSL1, DDR2, ALPK1, CCL13, WASHC5, SLC5A11, BPNT1, PCSK2, MED1, COL21A1, NEK6, TMPRSS11E, PLEKHA7, KDM2A, FBXO43, CYP27C1, SLC22A3, EXOSC4, COL12A1, RFX4, SLC10A4, TEC, TJP3, CNTRL, PDCL2, DNAJC25, LOXL1, ABCA1, ACAP2, SERPINA4, CASP2, RGS22, MYO7B, DGKG, DNALI1, NTAQ1, GFUS, CIMAP1C, HTRA3, CNTNAP5, WDR35, HPS5, GLTP, ARFGAP1, GRHL2, ZNF16, MSH2, POLR2B, CCDC149, DNLZ, DHX36, VASH2, TMEM184B, LRIG3, STAR, HADHB, ICA1, RBM11, SH3GL2, CHAT, OC90, SEC14L2, EIF3H, HHLA1, TET3, HLX, ADGRA3, PCDHGB3, NCALD, GPSM1, MATN2, DPP6, AKAP6, IGFBP7, PPFIBP1, GSDMD, UBTF, FBXL19, SPIRE1, INSR, CFAP299, MAST2, PRKAR2A, SDC2, UBASH3A, CSNK2A2, MACROD2, DNAAF11, ABCA13, RNF149, SPC24, PCDHGB1, TNPO3, GBA2, DPYS, NEUROG1, HSF2BP, VPS13B, RASGRF1, KLHL3, MAN2A1, AGPAT3, SLC30A9, HARS1, DNAH2, AREG, PCDHGA7, FAM185A, VPS13D, SLC38A8, MREG, MARCHF4, FAM91A1, SEC23IP, TMPRSS11A, EDIL3, SYBU, EFR3A, ABRA, PALM2AKAP2, KHDRBS3, FHDC1, ZNF143, SLC4A4, SUMF1, FAT3, JCHAIN, KCNC1, IL10RB, PCDHGB2, PTK2, APIP, PRKDC, EZH2, ADCY2, SLX9, THSD7B, RELT, FUS, SACK1A, POP1, MRPS7, LIMCH1, DHX15, BATF, ALB, RBPJ, AKAP13, ARHGEF10L, HMX1, KCNH5, UGGT1, TRIM11, SEMA5A, NEK8, SP5, COG7, CDK6, TRAPPC10, TG, KRIT1, SIAH3, PRORP, KLRB1, ENGASE, CARD9, FABP2, HSPG2, PDCD4, USP50, UTP20, SPIDR, SSRP1, TBC1D19, DEPTOR, NIPAL2, LAMA3, CNTNAP2, MANEAL, LIF, CTDSP1, HERC6, PRDX3, PDGFRA, COL22A1, QTMAN, CPPED1, IL12RB2, LMF1, INPP4B, SLC30A8, ADCY7, ADAM2, TKT, PCDHGA3, TAMM41, RDH8, C8orf34, SP7, OBSCN, RGS12, KCNH8, CHST15, CDC25A, RSPH1, CREB3, COL25A1, ENAM, NVL, RRM2B, ABCG1, CCN4, SLC25A24, CYP11B2, ENY2, ZFTA, PAICS, SORL1, ACSS3, CPSF3, C5, CCDC166, SLC39A7, RTN3, OR7C1, GSDMC, MLLT1, C2CD2, CDON, EPHA5, CENPU, MYH14, FBN2, EDEM1, CLEC4A, SPO11, MTAP, CHRNA5, RNF19A, SLC2A9, RBFOX2, CSN3, TMPRSS4, NELL1, ZIC5, ILDR2, GABRA2, PSMA4, BEST1, CALB1, SLC25A32, EPHA8, HUNK, SNX10, NSMCE2, PTPRG, OCIAD1, DOCK9, SMAD3, SLC2A4RG, FBXL4, GRM4, FIP1L1, UGT2A2, EEFSEC, PSCA, UBR3, TDRD9, SKAP1, BCL7B, SNTB1, AFM, ILF3, ARNT2, PCSK5, CRACD, STAP1, DHX9, ULK4, MAP1LC3B2, NUFIP1, ASTN2, SRMS, GATD3, CHCHD6, PIKFYVE, MSMP, ANKRD17, RING1, TLCD1, SIPA1L1, HDAC9, PLPP4, EPB41L4A, IAH1, GRINA, CA5A, ATP10D, FAM135B, LIME1, UTP23, COL14A1, SH3BGR, USH2A, UAP1, CORIN, SNIP1, PHACTR1, MRPL13, CCKBR, TMEM33, HGH1, CENPC, RPL23A, ST20-MTHFS, RNF212, EFCAB11, ASAP1, SGCB, ZC3H4, ITSN1, SHOC1, ZNF572, SALL2, STIM2, ANXA13, KDR, ST3GAL1, ARHGAP17, PAX3, CACNA1S, SVIL, LGALS3, PCCA, SEC24B, TNNI1, BOP1, OXT, CYP11B1, WNT3A, BUB1B, TRAPPC3, CCNE1, CLEC4C, DDX60, ITPK1, ITGA9, NDUFB2, IGDCC3, ZMAT2, ZGPAT, TSPAN8, RSPO2, VPS50, NR3C1, ASB4, SAMD12, FZD6, PLXNC1, PKHD1L1, MYC, TLK2, CYRIB, ABCB9, LMNA, INO80, ATP8A1, GSTCD, IFNAR2, HAGH, PCDHGA5, AASDH, GPAA1, DEPDC7, RXRB, UVRAG, SFXN4, CCDC88A, SLC25A20, FAM178B, BBOX1, STEAP2, NFKB1, MARCO, GALNT17, JRK, ODAM, C8orf76, MX2, NRBP2, RGP1, PABPC1, RTEL1, PAMR1, TRPS1, PPIAL4A, CCDC86, RNF216, TRIL, UPF2, LRP12, COMMD8, DLGAP3, PHF20L1, TRAPPC9, COL20A1, OAS3, GRHPR, RFX2, FARP1, ZFPM2, ANKS6, ACTL8, SLC38A6, CDK5RAP2, PABPC3, CHRNA4, TLN1, CATIP, ADGRB1, ANKRD42, MIOS, RPS6KA5, GPX5, OSR2, SEC61A1, AQP8, ANGPT1, SLC45A4, TXK, IP6K3, PBRM1, SLIT2, SLC25A19, NAPB, YTHDC1, SHANK2, ADAMTS3, MOV10L1, TNPO1, DHX35, DLGAP5, DOP1B, CYYR1, DDX59, HAS2, MAPT, MBIP, ZFAT, OSTN, UGCG, DGAT2, PSMD13, CHIC2, TMPRSS11F, EXOC1, SACK1G, ATXN7L2, MTBP, ASPNAT, PDHX, UBA6, NRXN2, UBXN7, DSCC1, GRIN3A, TMF1, DOCK6, HSD17B8, DCUN1D4, WDR4, TMEM86A, SQLE, TDP1, APC, CSGALNACT1, AMPH, BACE1, TMCO4, WWC2, RIMS2, P2RX3, ARHGAP22, CDK7, BCL11B, SCFD2, DERL1, DIP2C, DSCAM, SPATC1, PTPRD, MYO3A, SLAIN2, PTK6, FZD1, VSIR, VPS52, CWH43, ACOT6, RALBP1, LYPD2, MCM9, LRRC27, NPM1, BEND4, CEP89, GRSF1, XYLT1, DNAJC25-GNG10, MYH13, EVC2, DCAF13, ITM2B, FRYL, ITGBL1, HYKK, ZAR1, KLF10, GABRA4, SDCCAG8, EPHB1, EXT1, KCNQ3, TMEM237, NOD2, CRAT, FRMD8, SPIN1, FER1L5, DGKI, POLN, RGMA, OXR1, DOLPP1, ENPP2, EEF1D, RBM19, ARID5B, MTMR12, CYP1A1, SLC25A13, TBCB, LUZP2, CDH23, CLOCK
Column: pgen.1005277.s001.xls-Table_S1G-Dog-GISTIC-Unnamed_1

Genes (283): PSCA, FAM110B, BOP1, MRPL15, NCOA2, CYP7B1, SNAI2, HGH1, JRK, LYN, RBIS, MCM4, SNTB1, ZFAND1, TGS1, RNF19A, RPL7, ADHFE1, EXT1, RIDA, TRAM1, TRPA1, SQLE, C8orf76, TRIB1, CNBD1, CDH17, CSPP1, OXR1, DECR1, CPNE3, LRRC69, RBM12B, RP1, ZFPM2, PXDNL, ABRA, RALYL, GSDMC, ASPH, GSDMD, KLF10, TAF2, EEF1D, CA1, SLURP1, TOX, CLXN, SNX16, SLCO5A1, SDR16C5, ST3GAL1, HNF4G, WASHC5, LYPD2, UBE2V2, RRS1, E2F5, FAM91A1, FABP4, SNTG1, LYPLA1, RRM2B, SYBU, GDF6, FZD6, SGK3, SOX17, PRDM14, FER1L6, TRPS1, MOS, ZFAT, KCNQ3, PRKDC, SDCBP, CSMD3, NSMAF, RSPO2, VCPIP1, CA3, NIPAL2, STAU2, SULF1, CFAP418, PI15, ALKAL1, RAD54B, MTERF3, ATP6V0D2, MTBP, NDRG1, FAM135B, DCAF13, OSR2, SNX31, BHLHE22, SAMD12, DPYS, POP1, GPAA1, CYP7A1, PABPC1, HAS2, CRISPLD1, NCALD, TP53INP1, ARMC1, CRH, STK3, STMN2, UQCRB, SLC26A7, GLI4, CPA6, TRIM55, ENY2, CCNE2, MTDH, VIRMA, MRPL13, EIF3E, NKAIN3, ZFHX4, OPRK1, COL22A1, PTK2, RB1CC1, INTS8, DENND3, GEM, DPY19L4, ASAP1, DEPTOR, GFUS, EXOSC4, SLC25A32, MYC, TG, TMEM68, CHD7, TATDN1, CA8, PDE7A, GRINA, PLAG1, PSKH2, FBXO32, RPS20, EFR3A, PYCR3, UTP23, ANXA13, PIP4P2, RDH10, KCNB2, MSC, IMPA1, GGH, RIPK2, ATP6V1H, NECAB1, ELOC, FBXO43, TTPA, COL14A1, UBE2W, ST18, C8orf44-SGK3, COPS5, ESRP1, PUF60, SLC30A8, HEY1, ANGPT1, DNAAF11, MAL2, CYP11B2, ZNF572, SLA, NPBWR1, PMP2, PCMTD1, DNAJC5B, TMEM71, ZNF704, PEX2, OTUD6B, MTSS1, TRAPPC9, ADGRB1, MATN2, NBN, TERF1, TIGD5, OSGIN2, SDC2, HHLA1, SPATC1, SLC10A5, PREX2, ARFGEF1, TBC1D31, SACK1A, SPAG1, LRP12, PENK, TSPYL5, ZBTB10, MRPS28, GRHL2, XKR4, TCEA1, ADCY8, PAG1, TMEM64, DERL1, EIF3H, PPDPFL, FABP12, SLC45A4, ZC3H3, CYRIB, UBXN2B, ATP6V1C1, LRRCC1, MMP16, MTFR1, NTAQ1, FABP5, CTHRC1, BPNT2, TMEM67, LY96, IL7, TSNARE1, CHCHD7, WWP1, CHMP4C, ATAD2, PKHD1L1, KHDRBS3, ANKRD46, CNGB3, EYA1, YTHDF3, ZNF16, CCDC166, CCN4, RAB2A, AZIN1, RGS22, MYBL1, TCF24, LACTB2, DSCC1, RUNX1T1, UBR5, PTDSS1, CLVS1, VPS13B, FABP9, TPD52, CYP11B1, TNFRSF11B, GDAP1, NRBP2, CA13, NSMCE2, ENPP2, RIMS2, PHF20L1, XKR9, PKIA, CIBAR1, PDP1, JPH1, DCAF4L2, RGS20, PLEKHF2, NAPRT, OC90, VXN
Column: pgen.1005277.s001.xls-Table_S1H-chr8q-DC_PC-Unnamed_1

Paper: PMC4452692 (part 2 of 2)
